Paper: PMC13615492
Source: Rummagene, which extracts columns of genes from supplementary tables. Genes are given as human symbols even where the study used another organism, and not in the table's order.

Column: mmc1.pdf-0-Name; mmc2.pdf-16-Name
Genes (10): MIXL1, NANOG, EPCAM, SOX17, NCAM1, FOXA2, NKX3-1, AR, RPL13A, POU5F1
